Paper: PMC6824254
Source: Rummagene, which extracts columns of genes from supplementary tables. Genes are given as human symbols even where the study used another organism, and not in the table's order.

Column: MCS004606Snu.nxml--Gene
Caption: and two insertions, a frameshift insertion involving SGSM1 and a nonframe insertion involving FAM194A (**Table 1**)  Somatic nonsynonymous mutations identified in the tumorANXA9FAM189BWRAP73ZCCHC11KNDC1KIRREL3PTPRQIRG1COPS2CNGB1KRT39ABCA10LOXHD1FOXD4L1DNMT3BUBE2E2ADAMTS19AK9HIST1H3BPRSS16SGSM1FAM194A
Genes (22): TUT4 AK9 COPS2 ADAMTS19 ACOD1 DNMT3B PTPRQ KNDC1 WRAP73 KIRREL3 ABCA10 ENTREP3 PRSS16 CNGB1 SGSM1 ANXA9 FOXD4L1 ERICH6 LOXHD1 KRT39 H3C2 UBE2E2
